Paper: PMC3158569
Gene lists read by software from the paper's tables and supplementary files (Rummagene). Names were converted to human gene symbols, whatever the organism studied; row order is not kept.

Column: v1.xml-Table_1-Gene_s
Genes (29): ALDOA, CCNQ, CDKL5, CNTNAP2, CREBBP, CTNNA3, DLG3, EP300, EXT2, EYA1, FHIT, FOXP1, HPRT1, IL1RAPL1, JAG1, KIF1B, KIF7, MECP2, MSH6, NRXN1, PTEN, REEP3, RFC2, SLC1A1, STXBP1, TCF4, TEK, TTC8, ZDHHC9

Column: v1.xml-Table_2-Gene_s; v1.xml-Table_4-Gene_s
Genes (14): CCNQ, CDKL5, CREBBP, EP300, EYA1, HPRT1, IL1RAPL1, JAG1, MECP2, NRXN1, PTEN, STXBP1, TCF4, ZDHHC9

Column: v1.xml-Table_3-Gene_s
Genes (16): ALDOA, CNTNAP2, CTNNA3, DLG3, EXT2, FHIT, FOXP1, KIF1B, KIF7, MSH6, NRXN1, REEP3, RFC2, SLC1A1, TEK, TTC8
